Paper: PMC10897448
Gene lists read by software from the paper's tables and supplementary files (Rummagene). Names were converted to human gene symbols, whatever the organism studied; row order is not kept.

Column: 44319_2024_58_MOESM1_ESM.pdf-6-Unnamed_7
Genes (6): MT-CO2 SDHA SDHB SYTL2 TFEB UQCRC2

Column: 44319_2024_58_MOESM5_ESM.xlsx-Dataset_EV1-Gene_names
Genes (1853): A2M A2ML1 AAR2 AARS1 ABCC1 ABCD1 ABCD3 ABCE1 ABCF1 ABCF2 ABCF3 ABLIM1 ACAA2 ACACA ACADM ACADS ACADVL ACAP2 ACBD3 ACLY ACO2 ACOT9 ACOX1 ACSL3 ACSL4 ACTB ACTG1 ACTL6A ACTN1 ACTN4 ACTR1A ACTR2 ACTR3 ADAR ADH5 ADI1 ADNP ADPGK ADRM1 ADSL ADSS2 AFG3L2 AGK AGL AGO2 AGPAT5 AGPS AHCY AHNAK AHSA1 AIFM1 AIFM2 AIMP1 AIMP2 AK1 AK2 AK4 AKAP8 AKAP8L AKR1A1 AKR1B1 AKR1C1 AKR1C2 AKR1C3 AKR1D1 ALAD ALCAM ALDH18A1 ALDH1B1 ALDH1L1 ALDH2 ALDH3A1 ALDH3A2 ALDH6A1 ALDH9A1 ALDOA ALDOB ALG1 ALKBH5 ALOX12B ALOXE3 ALPL ALYREF ANAPC7 ANKFY1 ANLN ANP32A ANP32E ANXA1 ANXA11 ANXA4 ANXA5 ANXA6 AP2B1 AP2M1 AP3S1 APEX1 APEX2 API5 APMAP APOA1 APOC3 APOD APOL2 ARAF ARCN1 ARF4 ARF5 ARF6 ARG1 ARGLU1 ARHGAP1 ARHGAP17 ARHGAP21 ARHGAP23 ARHGDIA ARHGEF2 ARMC8 ARPC1B ARPC2 ARRDC2 ASAH1 ASCC1 ASL ASNS ASPH ASPRV1 ASS1 ATAD3A ATAD3B ATF6 ATF6B ATF7 ATIC ATL3 ATP1A1 ATP2A1 ATP2A2 ATP5F1A ATP5F1B ATP5F1C ATP5F1D ATP5MG ATP5PB ATP5PO ATP6V0A1 ATP6V0C ATP6V0D1 ATP6V1A ATP6V1B2 ATP6V1H ATXN10 ATXN2L AURKB AZGP1 B2M B4GALT1 BABAM1 BAG2 BAG3 BANF1 BASP1 BAZ1B BBX BCAP31 BCLAF1 BLMH BOLA2 BOP1 BPIFB1 BPNT1 BRAT1 BRIX1 BSG BST2 BTF3 BUB3 BUD23 BUD31 BZW1 C11orf98 C19orf47 C1QBP C1orf35 C3 C9orf78 CA3 CACYBP CAD CALD1 CALML3 CALML5 CALR CALU CAMK2D CAND1 CANX CAP1 CAP2 CAPG CAPN1 CAPN2 CAPNS1 CAPRIN1 CAPZA1 CAPZA2 CAPZB CARM1 CASP14 CAST CAT CAVIN1 CBR1 CBS CBX3 CBX4 CBX5 CBX8 CCAR1 CCAR2 CCDC124 CCDC175 CCDC25 CCDC34 CCDC47 CCDC59 CCDC88A CCN1 CCN2 CCNB3 CCNT1 CCT2 CCT3 CCT4 CCT5 CCT6A CCT7 CCT8 CD44 CD55 CD59 CDC123 CDC20 CDC27 CDC37 CDC42 CDC7 CDC73 CDCA2 CDIPT CDK4 CDK9 CDKN2A CDKN2AIP CDSN CELF1 CEP170 CERS2 CFAP97 CFL1 CHAMP1 CHCHD3 CHD4 CHEK1 CHERP CHMP2A CHMP2B CHMP4B CHORDC1 CHPF2 CHSY1 CHTOP CIRBP CISD1 CKAP4 CKAP5 CKB CKM CKMT2 CLIC1 CLIC4 CLNS1A CLPTM1 CLPX CLTC CLU CMBL CMPK1 CNBP CNIH4 CNP COASY COL14A1 COL1A1 COL1A2 COMT COPA COPB1 COPB2 COPE COPG1 COPS2 COPS3 COPS4 COPS5 COTL1 COX4I1 CPNE1 CPS1 CPSF1 CPSF2 CPSF3 CPSF6 CPSF7 CPT1A CPVL CRABP2 CREG1 CRIP2 CRNN CS CSAD CSDE1 CSE1L CSRP1 CSRP2 CST6 CSTA CSTB CSTF3 CTNNA1 CTNNB1 CTPS1 CTR9 CTSA CTSC CTSD CTSH CTSV CTTN CUL1 CUL2 CUL4A CUL4B CUX1 CWC15 CWC25 CYB5R3 CYC1 DAB2 DAD1 DARS1 DAZAP1 DBI DBN1 DBNL DCAF13 DCAF7 DCD DCTN1 DCTN2 DCTN4 DCTPP1 DDB1 DDB2 DDOST DDRGK1 DDX1 DDX17 DDX20 DDX21 DDX23 DDX27 DDX41 DDX42 DDX46 DDX47 DDX5 DDX52 DDX56 DDX6 DDX60 DEK DHCR7 DHX15 DHX30 DHX35 DHX36 DHX38 DHX9 DIABLO DIAPH1 DIMT1 DIS3 DKC1 DLAT DLD DLST DMAP1 DMBT1 DMGDH DNAAF5 DNAJA1 DNAJA2 DNAJA3 DNAJB1 DNAJB11 DNAJB12 DNAJC10 DNAJC11 DNAJC16 DNAJC2 DNAJC21 DNAJC7 DNAJC8 DNMT1 DNTTIP2 DPM1 DPP3 DPP7 DPY19L1 DPYSL2 DPYSL3 DRG1 DSC1 DSC3 DSG1 DSG4 DSP DSTN DTYMK DUT DYNC1H1 DYNC1I1 DYNC1I2 DYNC1LI2 DYNLT2B E2F7 EBP ECH1 ECHS1 ECM1 ECT2 EDF1 EDIL3 EED EEF1A2 EEF1B2 EEF1D EEF1G EEF2 EFTUD2 EHD2 EHD4 EIF2A EIF2AK2 EIF2B3 EIF2S1 EIF2S2 EIF3A EIF3B EIF3D EIF3E EIF3F EIF3G EIF3H EIF3I EIF3K EIF3L EIF3M EIF4A3 EIF4B EIF4E2 EIF4G1 EIF4G2 EIF4H EIF5 EIF5B EIF6 ELAC2 ELAVL1 ELP1 ELP3 EMC1 EMC2 EMC7 EMD ENAH ENO1 ENO2 ENO3 EPB41L2 EPHX1 EPM2A EPPK1 EPRS1 ERAL1 ERF ERGIC1 ERGIC2 ERGIC3 ERH ESCO2 ESD ESF1 ESYT1 ESYT2 ETF1 ETFA ETFB EVPL EWSR1 EXOC4 EXOSC10 EXOSC2 EXOSC3 EXOSC4 EZR FABP5 FAF2 FAM107B FAM120A FAM120B FAM161A FAM162A FAM32A FAM50A FAM76B FAR1 FARSA FARSB FASN FAU FBL FBLL1 FBXO21 FBXO22 FBXO32 FCF1 FDPS FECH FEN1 FERMT2 FGA FGF2 FH FHL1 FHL2 FIP1L1 FIS1 FKBP10 FKBP3 FKBP4 FKBP8 FLAD1 FLII FLNA FLNB FLNC FLOT1 FLOT2 FMR1 FN1 FN3KRP FOLR1 FOSL1 FOSL2 FOXK1 FPGS FRG1 FSAF1 FSCN1 FUBP1 FUBP3 FUS FXR1 FXR2 G3BP1 G3BP2 G6PD GALNT2 GAMT GANAB GAPDH GAR1 GART GATAD2A GATAD2B GBE1 GCDH GCLM GCN1 GDI2 GEMIN4 GEMIN5 GET4 GFPT1 GGCT GLG1 GLO1 GLOD4 GLS GLUL GMDS GMPPA GMPS GNAI2 GNAI3 GNL3 GNL3L GNMT GOLGA3 GOT1 GOT2 GPC1 GPD2 GPHN GPI GPKOW GPN1 GPRC6A GPS1 GPX8 GRB10 GRB2 GREB1L GRN GRWD1 GSDMA GSPT1 GSPT2 GSR GSTM3 GSTP1 GTF2B GTF2F2 GTF2I GTF3C2 GTF3C3 GTF3C4 GTF3C5 GTPBP4 GTPBP6 GTSE1 H1-10 H1-5 H3C15 H4C1 HAAO HACD3 HADH HADHA HADHB HAL HARS1 HAT1 HCFC1 HDAC1 HDAC2 HDAC3 HDGF HDLBP HDX HECTD3 HELLS HERC2 HINT1 HJURP HLA-A HM13 HMBS HMCN1 HMGA1 HMGB2 HMGB3 HMGCS2 HMGN1 HMGN4 HMOX1 HMOX2 HNRNPA0 HNRNPA2B1 HNRNPA3 HNRNPAB HNRNPC HNRNPD HNRNPDL HNRNPF HNRNPH1 HNRNPH2 HNRNPH3 HNRNPK HNRNPL HNRNPM HNRNPR HNRNPU HNRNPUL1 HPD HPRT1 HSD17B10 HSD17B4 HSDL2 HSP90AA1 HSP90AB1 HSP90B1 HSPA4 HSPA5 HSPA6 HSPA8 HSPA9 HSPB1 HSPB8 HSPBP1 HSPD1 HSPG2 HSPH1 HTATSF1 HTRA1 HUWE1 IARS1 IDE IDH1 IDH3B IFI16 IFIT1 IFRD1 IGF2BP3 IK IL33R IL37 ILF2 ILF3 ILK IMMT IMPDH1 IMPDH2 INCENP INTS6 IPO4 IPO5 IPO7 IPO8 IPO9 IQGAP1 IRF2BP2 ISG20 ITGA3 ITGA5 ITGAV ITGB1 ITPA IVL IVNS1ABP JAK1 JPT1 JUN JUNB JUND JUP KANK2 KANSL2 KARS1 KAT7 KATNAL2 KBTBD4 KBTBD8 KCNJ13 KCTD12 KDM1A KDM3B KGD4 KHDRBS1 KHSRP KIF18B KIF19 KIF22 KIF2A KIF2C KIF4A KIF5B KIFC1 KLC1 KLK5 KPLCE KPNA1 KPNA2 KPNA3 KPNA4 KPNA6 KPNB1 KPRP KRCC1 KRT18 KRT19 KRT2 KRT6B KTN1 KYNU L1CAM LACRT LACTB LAMP1 LAMP2 LANCL1 LAP3 LARP1 LARP4 LARS1 LAS1L LASP1 LBR LCN1 LDHA LDHB LEO1 LETM1 LGALS1 LGALS3 LGALS7 LGALSL LIG3 LIMA1 LIMCH1 LMAN1 LMAN2 LMNA LMNB1 LMNB2 LMO7 LONP1 LOXHD1 LOXL2 LPCAT1 LRPAP1 LRPPRC LRRC15 LRRC47 LRRC59 LRRFIP1 LSG1 LSM11 LSM12 LSM14A LTA4H LTF LTV1 LUC7L2 LUC7L3 LUZP1 LYAR LYZ MACROD1 MACROH2A1 MAEA MAGED2 MAGT1 MANF MAOB MAP1B MAP2K2 MAP2K3 MAP3K20 MAP3K7 MAP4 MAP7 MAP7D1 MAP7D2 MAP7D3 MAPKAPK2 MAPRE1 MAT1A MAT2A MATR3 MAZ MBD4 MBNL1 MBOAT7 MCAM MCM10 MCM2 MCM3 MCM4 MCM5 MCM6 MCM7 MCPH1 MCRS1 MCU MDH1 MDH2 MDK ME1 MFAP1 MGA MGST1 MGST2 MGST3 MIF MISP MITF MKI67 MLH1 MLST8 MOB2 MOGS MORF4L2 MPC2 MPG MPHOSPH10 MPHOSPH8 MRE11 MRI1 MRPL1 MRPL12 MRPL13 MRPL14 MRPL15 MRPL16 MRPL19 MRPL21 MRPL22 MRPL3 MRPL37 MRPL4 MRPL48 MRPS12 MRPS22 MRPS23 MRPS27 MRPS30 MRPS34 MRPS7 MRPS9 MSH2 MSN MT-ATP6 MT-CO2 MTA1 MTA2 MTAP MTCH2 MTDH MTHFD1 MTHFD1L MTMR14 MTPN MTRFR MTX2 MYBPC3 MYCBP MYH1 MYH10 MYH11 MYH14 MYH4 MYH6 MYH7 MYH9 MYL11 MYL2 MYL3 MYL4 MYL6 MYL9 MYO1B MYO1C MYO1E MYOF MYOM1 NAA15 NAA50 NACA NAMPT NANS NAP1L1 NAP1L4 NARS1 NASP NAT10 NAXE NBN NCAPG NCAPG2 NCAPH NCAPH2 NCBP1 NCCRP1 NCEH1 NCKAP1 NCLN NDRG1 NDUFA10 NDUFA9 NDUFB5 NDUFB9 NDUFS1 NDUFS2 NDUFS3 NDUFS7 NDUFS8 NDUFV1 NELFA NELFB NELFE NET1 NEURL4 NHERF1 NIBAN2 NICN1 NIFK NMD3 NME1 NNT NOB1 NOC2L NOC4L NOL6 NOL9 NOLC1 NONO NOP14 NOP16 NOP2 NOP56 NOP58 NOSIP NPC1 NPEPPS NPM1 NQO1 NR3C1 NSF NSUN2 NT5C2 NUCLEOLIN NUDC NUDT21 NUDT5 NUMA1 NUMB NUMBL NUP107 NUP155 NUP50 NUP85 NUP88 NUP93 NUP98 NUSAP1 NUTF2 OAT OBI1 OCIAD1 ODR4 OGFR OGT OSBPL9 OSGEP OTC OTUB1 OTUD4 OTULIN OXA1L OXCT1 P3H1 P4HB PA2G4 PABPC1 PABPC4 PABPN1 PACSIN3 PAF1 PAFAH1B1 PAICS PAK1IP1 PAK2 PALLD PANK4 PAPSS1 PARK7 PARP1 PARP2 PAXBP1 PBK PC PCBP1 PCBP2 PCID2 PCMT1 PCNA PCNP PDCD4 PDCD6 PDCD6IP PDE3A PDE8B PDHA1 PDHB PDIA3 PDIA4 PDIA6 PDLIM5 PDLIM7 PEBP1 PELO PES1 PFAS PFDN2 PFKFB2 PFKFB3 PFKL PFKM PFKP PFN1 PFN2 PGAM5 PGD PGK1 PGM1 PGM3 PGRMC1 PHB1 PHB2 PHF6 PHGDH PHKB PHLDB2 PIAS2 PIGK PIGR PIGS PINX1 PIP PIP5K1A PIR PITX1 PKLR PKM PKP1 PKP3 PLA2G4A PLAA PLCD3 PLD1 PLD2 PLEC PLEKHA5 PLIN3 PLK1 PLOD1 PLOD3 PLP2 PLS3 PM20D1 PMPCB PNKP PNP PODXL POF1B POFUT1 POLD1 POLD2 POLD3 POLDIP2 POLDIP3 POLR1C POLR1E POLR2C POLR2E POLR2G POLR2H POLRMT POR PPA1 PPIA PPIB PPIL3 PPIL4 PPL PPM1A PPM1B PPM1F PPP1CB PPP1R12A PPP2R1A PPP2R2A PPP5C PPP6C PPP6R3 PRDX1 PRDX2 PRDX3 PRDX4 PRDX5 PRDX6 PRKAR1A PRKAR2A PRKCI PRKCSH PRKD2 PRKDC PRMT1 PRMT5 PRPF18 PRPF19 PRPF3 PRPF31 PRPF40A PRPF6 PRPF8 PRPS1 PRPS2 PRPSAP1 PRPSAP2 PRR4 PRRC2B PSAT1 PSIP1 PSMA1 PSMA2 PSMA3 PSMA4 PSMA5 PSMA6 PSMA7 PSMB1 PSMB2 PSMB3 PSMB4 PSMB5 PSMB6 PSMB7 PSMC1 PSMC2 PSMC3 PSMC4 PSMC5 PSMC6 PSMD1 PSMD11 PSMD12 PSMD13 PSMD14 PSMD2 PSMD3 PSMD4 PSMD5 PSMD6 PSMD7 PSMD8 PSMD9 PSME3 PSPC1 PTBP1 PTDSS1 PTGES PTGES2 PTGES3 PTMA PTP4A1 PTPMT1 PTPN1 PTPN23 PUF60 PUS7 PYCR1 PYGL QNG1 QPCTL QTRT2 RAB10 RAB13 RAB14 RAB1A RAB1B RAB21 RAB31 RAB32 RAB34 RAB39A RAB3GAP2 RAB5A RAB5C RAB7A RABGGTB RACK1 RAD18 RAD21 RAD50 RALY RAN RANBP1 RANBP10 RANBP9 RANGAP1 RARS1 RAVER1 RBBP4 RBBP7 RBM10 RBM14 RBM17 RBM22 RBM23 RBM25 RBM26 RBM27 RBM3 RBM39 RBM5 RBM6 RBM8A RBMX2 RCC1 RCC2 RCN1 RDH11 RDX RECQL RER1 REST RFC1 RFC2 RFC3 RFC4 RFC5 RGCC RGN RHEB RHOG RHOT2 RING1 RIOK1 RIOK2 RNASEH1 RNF169 RNF20 RNH1 RNPEP RO60 ROCK1 ROCK2 RP9 RPA1 RPA2 RPE RPF2 RPL10 RPL10A RPL11 RPL12 RPL13 RPL14 RPL15 RPL18 RPL18A RPL19 RPL21 RPL22 RPL22L1 RPL23 RPL23A RPL24 RPL27 RPL27A RPL28 RPL29 RPL3 RPL30 RPL31 RPL32 RPL35 RPL36 RPL36AL RPL37A RPL38 RPL4 RPL5 RPL6 RPL7 RPL7A RPL8 RPL9 RPLP1 RPLP2 RPN1 RPN2 RPP40 RPS11 RPS12 RPS13 RPS14 RPS15 RPS15A RPS17 RPS18 RPS19 RPS19BP1 RPS2 RPS20 RPS21 RPS23 RPS24 RPS25 RPS27 RPS27A RPS27L RPS28 RPS29 RPS3 RPS3A RPS4X RPS5 RPS6 RPS6KA3 RPS6KA4 RPS7 RPS8 RPS9 RPSA RRAGA RRM1 RRP7A RTCB RTF1 RTF2 RTN3 RTN4 RTRAF RUNX1 RUVBL1 RUVBL2 S100A10 S100A11 S100A14 S100A16 S100A3 S100A4 S100A6 S100A8 S100A9 S100P SAE1 SAMHD1 SAMM50 SARDH SART1 SART3 SBDS SBSN SCAMP3 SCCPDH SCP2 SCYL2 SDC1 SDC2 SDC4 SDF2 SDF2L1 SDHA SEC13 SEC14L2 SEC22B SEC23A SEC24C SEC31A SEC61A1 SEC61B SEC63 SEL1L SELENBP1 SENP1 SENP2 SERBP1 SERPINA12 SERPINB12 SERPINB5 SERPINB6 SERPINH1 SF1 SF3A1 SF3A3 SF3B1 SF3B2 SF3B3 SF3B4 SFN SFPQ SFXN1 SFXN3 SH2D4A SH3BP4 SHMT1 SHMT2 SHROOM3 SIGMAR1 SIRT1 SKIC8 SKP1 SLAIN2 SLC16A1 SLC16A3 SLC1A5 SLC25A1 SLC25A10 SLC25A11 SLC25A12 SLC25A13 SLC25A24 SLC25A3 SLC25A5 SLC25A6 SLC26A8 SLC27A4 SLC2A1 SLC35F6 SLC38A1 SLC39A7 SLC3A2 SLC4A1AP SLC7A5 SLIRP SLITRK5 SLU7 SMARCB1 SMARCC2 SMARCE1 SMC1A SMC2 SMC3 SMC4 SMOC1 SMU1 SNCA SND1 SNRNP200 SNRNP40 SNRNP70 SNRPA SNRPA1 SNRPC SNRPD1 SNRPD2 SNRPD3 SNRPF SNW1 SNX6 SOAT1 SOCS4 SOD1 SOD2 SORD SPATA7 SPCS2 SPDL1 SPIN1 SPIN3 SPINDOC SPOUT1 SPRR3 SPTAN1 SPTBN1 SPTBN2 SPTLC1 SPTY2D1 SQOR SQSTM1 SRM SRP14 SRP54 SRP68 SRP72 SRP9 SRPRA SRPRB SRRM1 SRRM2 SRRT SRSF1 SRSF3 SRSF5 SRSF7 SSB SSBP1 SSR1 SSR4 SSRP1 STAT1 STAT3 STIP1 STK38 STK38L STMN1 STOM STOML2 STRAP STT3A STT3B STUB1 SUB1 SUCLG1 SUGT1 SUN2 SUPT16H SVIL SYBU SYNCRIP SYPL1 TAB1 TAB2 TAB3 TAF15 TAF2 TAF4 TAGLN2 TALDO1 TAPBP TARDBP TARS1 TBC1D2 TBCA TBCB TBCE TBL2 TBL3 TCEANC2 TCERG1 TCF25 TCIRG1 TCOF1 TCP1 TECR TENT5A TES TF TFAM TFE3 TFEB TFG TFIP11 TFRC TGFBI TGM1 TGM2 TGM3 THOC3 THOC6 THRAP3 TIAL1 TIMM44 TIMM50 TIPRL TKT TLN1 TM9SF2 TM9SF3 TMA16 TMED10 TMED2 TMED3 TMED9 TMEM109 TMEM165 TMEM33 TMEM43 TMPO TMSB10 TMSB4X TMTC3 TMX1 TMX3 TNNC1 TNPO1 TNPO3 TNRC6B TOMM22 TOMM40 TOMM70 TOP1 TOP2A TOP2B TOR1AIP1 TOR4A TPI1 TPM1 TPM3 TPM4 TPP2 TPR TPT1 TPX2 TRA2B TRABD TRAF4 TRAM1 TRAP1 TREX2 TRIM16 TRIM21 TRIM25 TRIM28 TRIP13 TRIP6 TRMT1 TRMT2B TRMT6 TRPS1 TSLIG3B TSPYL1 TSR1 TTK TTLL12 TUBA1B TUBA1C TUBA4A TUBB TUBB3 TUBB4A TUBB4B TUBB6 TUBB8 TUFM TULP3 TUT7 TWNK TXLNA TXN TXN2 TXNDC17 TXNDC5 TXNRD1 TYMP TYMS U2AF1 U2AF2 U2SURP UBA1 UBA2 UBAP2 UBAP2L UBE2H UBE2I UBE2K UBQLN2 UBR7 UBTF UBXN1 UFL1 UGDH UGP2 UHRF1 UMPS UNC45A UPF3B UPP1 UQCRC1 UQCRC2 UROC1 USO1 USP10 USP14 USP15 USP44 USP5 USP7 USP9X UTP11 UTP14A UTP4 VAPA VAPB VARS1 VASP VAT1 VCL VCP VDAC1 VDAC2 VDAC3 VEZF1 VIM VPS26A VPS35 VRK1 VSIG8 WARS1 WDR1 WDR12 WDR26 WDR33 WDR5 WDR6 WDR70 WDR76 WDR77 WDR83 WIZ WRNIP1 WTAP XAB2 XIRP2 XPO1 XPO5 XPO7 XPOT XRCC1 XRCC5 XRCC6 XRN2 YARS1 YBX1 YIF1A YIF1B YME1L1 YTHDF2 YWHAB YWHAE YWHAG YWHAH YWHAQ YWHAZ ZBED5 ZBTB5 ZBTB8A ZC2HC1A ZC3H11A ZC3H14 ZC3H15 ZC3HAV1 ZCCHC17 ZFHX3 ZFP64 ZG16B ZMAT2 ZMPSTE24 ZNF148 ZNF207 ZNF227 ZNF24 ZNF281 ZNF326 ZNF525 ZNF566 ZNF593 ZNF598 ZNF629 ZNF706 ZNF787 ZNF875 ZNHIT6 ZSCAN21 ZSCAN29 ZYX
